Paper: PMC11970398
Gene lists read by software from the paper's tables and supplementary files (Rummagene). Names were converted to human gene symbols, whatever the organism studied; row order is not kept.

Column: mmc1.pdf-0-Gene_symbol; mmc4.pdf-48-Gene_symbol
Genes (8): B2M, FASN, GAPDH, INSR, LEAP2, PCK1, PPIB, YWHAZ
